Paper: PMC5409869
Source: Rummagene, which extracts columns of genes from supplementary tables. Genes are given as human symbols even where the study used another organism, and not in the table's order.

Column: v1.xml-Table_3-gene; v1.xml-Table_4-gene
Genes (41): BMP2, CCL2, CSF1, CSF2, CSF3, CXCL8, GRN, IFNG, IL12B, IL17A, IL1A, IL1B, IL1R2, IL23A, IL23R, IL4, IL6, MMP13, MMP3, MMP9, MYD88, NFATC1, NFKB1, NGF, OSCAR, PPARG, RORC, RUNX1, STAT3, TACR1, TGFB1, TLR2, TLR4, TLR6, TNF, TNFRSF11A, TNFRSF11B, TNFSF11, TRAF2, TRAF6, VCAM1
